Gene lists read by software from the paper's tables and supplementary files (Rummagene). Names were converted to human gene symbols, whatever the organism studied; row order is not kept.

Genes (23): HACE1, DEFA4, PTGS2, MMP9, CAMP, CD40LG, MPO, CDC23, CXCL1, AZU1, STAT3, CCL5, PECAM1, SMURF2, TLR8, LTF, SIAH2, KBTBD8, CDC34, WWP1, TLR2, UBE2H, CUL5
Column: ijgm-14-4337.nxml--Groups
Caption: had much abundant connectivity (Figure 6). Details of the hub genes were presented in **Table 2**  Hub Genes Identified in PPI NetworkT2DM DEGsCDC23WWP1SMURF2HACE1CUL5SIAH2KBTBD8CDC34UBE2HMI DEGsSTAT3TLR8TLR2MMP9PTGS2CXCL1CCL5MPOCD40LGCo-DEGsCAMPLTFAZU1DEFA4PECAM1

Paper: PMC8370113
